Paper: PMC12415534
Source: Rummagene, which extracts columns of genes from supplementary tables. Genes are given as human symbols even where the study used another organism, and not in the table's order.

Column: NA-007-D5NA00509D-s001.pdf-2-P1
Genes (12): H1-2 ATP5PF C3 C2 C5 C4A F5 RLN2 H1-5 F3 F2 H1-1
